Paper: PMC11293542
Source: Rummagene, which extracts columns of genes from supplementary tables. Genes are given as human symbols even where the study used another organism, and not in the table's order.

Column: Supplemental_Table_S3.xls.xlsx-biclusters_interactors_7-Unnamed_4
Genes (1411): AAMP, AAR2, ABHD10, ABHD5, ABI2, ABRAXAS2, ACADM, ACBD3, ACD, ACOT9, ACOX1, ACTBL2, ACTL8, ACTR3B, ACTR5, ACTR8, ADARB1, ADD3, AFDN, AFG2A, AFG2B, AFG3L2, AGAP3, AGO1, AGO2, AGO3, AHNAK2, AIDA, AKAP1, AKAP12, AKAP13, AKAP8, AKAP8L, ALDH1B1, ALDH1L1, ALDH2, ALDH3A1, ALDH7A1, ALKBH5, ALOX15B, ALPL, AMBRA1, AMOTL1, ANAPC1, ANAPC10, ANAPC4, ANAPC5, ANGEL1, ANGEL2, ANK3, ANKFY1, ANKRD52, ANKZF1, ANLN, ANP32A, ANXA4, ANXA8L1, AP1G2, AP3S1, APBB1IP, APC, APLF, APOD, ARFGEF2, ARG1, ARG2, ARHGAP11A, ARID2, ARIH1, ARIH2, ARL6IP4, ARMC7, ARNT, ARPC1A, ARRB2, ASCC1, ASH2L, ASPH, ASPM, ASPSCR1, ATAD2, ATF1, ATF4, ATF7, ATG3, ATG7, ATP13A1, ATP1B1, ATP2B1, ATP5F1D, ATP5PF, ATP6V0A1, AUP1, AURKA, AVEN, B3GALT6, BAG3, BAG4, BAG5, BAIAP2L1, BANP, BAZ2A, BBX, BCKDHA, BCL11A, BCR, BIRC2, BIRC6, BKGD, BLMH, BLVRA, BMS1, BPNT1, BPTF, BTBD9, BUB1B, BUD13, BYSL, C12orf43, C18orf21, C19orf25, C19orf47, C1orf122, C1orf174, C1orf35, C2CD3, C3, C5orf24, C6orf120, CA2, CAAP1, CACNA2D2, CACTIN, CADM1, CALML5, CAMK2B, CAND2, CAPN1, CAPN2, CARHSP1, CARS1, CASK, CAST, CASZ1, CBFB, CBR1, CBR3, CBX1, CBX2, CBX8, CC2D1A, CCDC137, CCDC138, CCDC22, CCDC59, CCDC6, CCDC61, CCDC77, CCDC88A, CCNK, CCP110, CCSAP, CD2AP, CD59, CDA, CDC16, CDC23, CDC42BPB, CDC42EP1, CDC73, CDCA5, CDH2, CDK12, CDK13, CDK4, CDK5, CDK5RAP1, CDK5RAP2, CDK9, CDKAL1, CDKN2A, CDX2, CELF1, CENPB, CENPE, CENPF, CENPT, CEP170B, CEP192, CEP295, CEP350, CEP44, CEP57, CEP63, CEP68, CEP72, CEP97, CERS3, CFAP52, CGGBP1, CHAF1A, CHCHD4, CHD2, CHD8, CHEK1, CHFR, CHMP4C, CHMP6, CHUK, CIAO1, CIP2A, CIT, CIZ1, CKAP2, CKAP2L, CKMT1A, CLASP2, CLK2, CLK3, CLN6, CLPP, CLUH, CMTR1, CNN3, CNOT1, CNOT10, CNOT12, CNOT3, CNOT9, CNTN1, CNTRL, COG6, COIL, COL18A1, COL4A1, COL4A2, COPS3, COPS7A, COPS7B, COPS8, CP, CPA4, CPNE1, CPOX, CPVL, CRCP, CRCT1, CREB5, CREG1, CRTC2, CSNK1D, CSNK1G2, CSNK1G3, CSRP2, CST6, CSTF2, CSTF2T, CSTF3, CTH, CTIF, CTNNA2, CTNNBL1, CTR9, CTSA, CTSV, CUEDC1, CUL3, CUL5, CUL9, CUX2, CWC15, CWF19L2, CXXC1, CYB5A, DAPK3, DARS2, DAXX, DBI, DBR1, DBT, DCP2, DCTN5, DCTPP1, DDX31, DDX3Y, DEFB103A, DEFB4A, DENR, DFFA, DGCR8, DHX33, DHX40, DICER1, DIMT1, DIP2A, DIP2B, DLG1, DLX1, DLX2, DLX6, DMAP1, DNAH8, DNAJC11, DNAJC21, DNM1L, DNMBP, DNMT3A, DOCK11, DOCK6, DOCK9, DPCD, DPF2, DPY30, DPYSL2, DR1, DRG2, DSC1, DSG3, DTNB, DUS3L, DVL1, DVL2, DYNC2H1, DYNC2I1, DYNC2I2, DYNLL2, DYRK1A, E4F1, EAPP, EBF3, EBP, ECD, ECI2, ECM1, ECT2, EEA1, EEF1A2, EFCAB13, EFR3A, EFR3B, EHMT1, EHMT2, EIF2B3, EIF2B4, EIF2B5, EIF2D, EIF4A2, ELAVL2, ELOA, ELOVL1, ELP2, ELP3, EMC2, EMC3, EML4, EML5, EP400, EPB41L3, EPB41L5, EPN1, EPN3, EPS15L1, EPS8L1, ERAL1, ERCC2, ERCC3, ERICH5, ERLIN1, ESPL1, ESRRA, ESS2, EXOC2, EXOC5, EXOC6, EXOC8, EXOSC1, EXOSC3, EXOSC7, EYA4, EZH2, FAF1, FAM120B, FAM120C, FAM161A, FAM168A, FAM168B, FAM193B, FAM25G, FAM91A1, FANCI, FARP1, FARP2, FASTKD1, FASTKD5, FBXO22, FBXO46, FBXW11, FCF1, FECH, FGG, FHOD1, FHOD3, FIBP, FKBP10, FLAD1, FOXC1, FRYL, FSAF1, FYN, FYRD1, GADD45GIP1, GALNT2, GAS1, GAS2L3, GATA6, GCAT, GCLM, GEMIN4, GEMIN7, GFM2, GGA1, GGH, GIGYF1, GIT1, GJA1, GJC1, GLA, GLDC, GLI3, GLIPR2, GM2A, GMDS, GMPPB, GNA11, GNAI1, GNAZ, GNB1L, GNG7, GNL1, GOLGA4, GOLGB1, GOLIM4, GPATCH1, GPATCH4, GPBP1, GPC4, GPC6, GPHN, GPN1, GPNMB, GPRASP2, GPT2, GRTP1, GSDMA, GSK3A, GSK3B, GSPT2, GSTO1, GTF2F1, GTF3C2, GTPBP3, GTPBP6, GTSF1, GYS1, H1-0, H2AC21, HACL1, HADH, HAL, HASPIN, HAT1, HAUS1, HAUS3, HAUS4, HAUS5, HAUS6, HAX1, HCFC1, HDDC2, HEATR5B, HECTD1, HELZ, HELZ2, HERC5, HIC2, HINT2, HIP1, HIP1R, HMBS, HMG20A, HMG20B, HMGCS1, HMGN5, HMMR, HMOX2, HOOK1, HOXA10, HOXA11, HOXA5, HOXB9, HOXC13, HOXD11, HOXD13, HPF1, HPSE, HSDL1, HSPG2, HYCC1, HYPK, IBA57, IBTK, IDE, IDH3A, IDH3B, IDH3G, IFI16, IFRD1, IFT27, IFT56, IFT74, IGBP1, IGF2, IGHMBP2, IKBKB, IKBKG, IL36A, IL36RN, ILKAP, IMP4, IMPA2, IMPDH1, INA, INF2, INO80, INO80B, INO80D, INTS1, INTS12, INTS13, INTS2, INTS3, IPO11, IPO4, IPO8, IQGAP3, IQSEC1, IRAK1, ISOC1, ITPKC, JPH1, KANK1, KAT7, KATNB1, KCMF1, KCNAB3, KCTD12, KCTD18, KCTD20, KDM2A, KDM2B, KDM3B, KIAA0753, KIF13B, KIF15, KIF1A, KIF1B, KIF1C, KIF20A, KIF21A, KIF4A, KIRREL1, KLC2, KLC4, KLF16, KLHL18, KLHL7, KLK10, KLK11, KLK13, KLK14, KLK6, KLK7, KPLCE, KPNA1, KPNA6, KRT6B, KRTAP11-1, KRTAP13-2, L2HGDH, L3MBTL3, LACTB, LAGE3, LAMA1, LAMB1, LAMB2, LAMC1, LANCL1, LANCL2, LARP4, LARP4B, LCE2C, LCE3D, LCN1, LCN2, LEF1, LEMD3, LETM1, LGALS3BP, LIG4, LIMCH1, LIMD1, LLGL1, LLPH, LMOD1, LONP2, LPCAT1, LRCH1, LRCH3, LRP1, LRRC1, LRWD1, LSM1, LSM12, LSM14A, LSR, LTF, LY6D, LYZ, LZTS2, MACO1, MAGI1, MAK16, MAP1S, MAP2K1, MAP2K6, MAP2K7, MAP7D2, MARK1, MARK3, MAT2B, MAX, MBD3, MCCC2, MCM10, MCM3AP, MCRIP2, MCRS1, MCU, MDC1, ME1, MECP2, MED4, MELTF, MEMO1, MEN1, METTL1, METTL13, MEX3A, MFN2, MGA, MIA3, MIB1, MICOS13, MID1, MIF4GD, MINDY3, MIOS, MIS18A, MITD1, MKRN1, MKRN2, MLST8, MMAB, MMGT1, MMS19, MOGS, MON2, MORF4L1, MOXD1, MPHOSPH8, MPP1, MRPL13, MRPL16, MRPL19, MRPL28, MRPL32, MRPL41, MRPL45, MRPL46, MRPL50, MRPL51, MRPL55, MRPL9, MRPS10, MRPS11, MRPS12, MRPS16, MRPS17, MRPS21, MRPS24, MRPS26, MRPS33, MRPS5, MRPS6, MRTFA, MSANTD4, MSI2, MTERF3, MTF2, MTNAP1, MTO1, MTOR, MUC19, MVK, MVP, MYEF2, MYH11, MYLK, MYO10, MYO1E, N4BP2, NADK2, NAGK, NAIF1, NAPA, NAPRT, NAT14, NBEAL2, NBN, NCAPD3, NCCRP1, NCDN, NCKAP1, NCOR1, NDC80, NDRG1, NDRG2, NDUFB4, NDUFV1, NEDD1, NEDD4, NEDD8, NEIL1, NEK7, NEK9, NELFA, NELFE, NEMF, NEO1, NES, NET1, NEU2, NEXN, NF2, NFATC4, NFIB, NFIX, NFX1, NFXL1, NFYC, NGRN, NHEJ1, NHERF1, NHERF2, NHLRC2, NIBAN2, NID1, NIPBL, NIPSNAP1, NKAP, NKAPD1, NKTR, NKX2-4, NKX2-5, NLRP10, NMD3, NME7, NOA1, NOC2L, NOL12, NOL9, NOM1, NPHP4, NR2F2, NRAS, NRF1, NSD1, NSD2, NSD3, NSMCE2, NSRP1, NSUN4, NTMT1, NUDT16L1, NUP160, NUP42, NUP62, NXT1, OBSL1, OCRL, OFD1, OGDH, ORC2, ORC3, OSGEP, PACSIN3, PAFAH1B3, PAG1, PAK2, PAK4, PAN2, PAN3, PARD3, PARG, PARN, PARS2, PATJ, PATZ1, PAXBP1, PAXIP1, PBDC1, PBRM1, PBX1, PCGF1, PCID2, PCK2, PCNX2, PDCD2L, PDCD6, PDE3B, PDF, PDK3, PDLIM2, PDLIM5, PDLIM7, PDP1, PDS5A, PDS5B, PDXDC1, PDZD11, PELO, PELP1, PEPD, PEX14, PEX5, PFAS, PFN2, PGBD3, PGLS, PGM3, PGRMC2, PHAX, PHC1, PHC2, PHF14, PHF21A, PHF3, PHF8, PHIP, PHLDB2, PHPT1, PHRF1, PI3, PIBF1, PIGR, PIGT, PIK3R4, PIP, PIP4K2C, PITHD1, PITPNB, PITRM1, PKN2, PKN3, PKP3, PLA2G4D, PLCD1, PLCG1, PLEKHA5, PLEKHG3, PLOD2, PLOD3, PLP2, PM20D2, PMPCA, PNMA8A, PNO1, PNPT1, POC1A, POC1B, POC5, POGZ, POLA1, POLA2, POLD3, POLR1B, POLR1E, POLR1F, POLR2C, POLR3C, POLR3G, POLR3GL, POLR3H, POLR3K, POM121C, POP1, POP4, POT1, POTEF, PPIG, PPIH, PPIL2, PPM1F, PPP1R10, PPP1R12C, PPP1R13B, PPP1R8, PPP2R5E, PPP4R2, PRC1, PRCC, PRDM10, PREB, PRKAA1, PRKCD, PRKCI, PRMT3, PRMT6, PROCR, PRPF38A, PRPF38B, PRPSAP1, PRR3, PRSS57, PSMD10, PSMD9, PSMG3, PTBP3, PTCD1, PTCD3, PTDSS1, PTGR1, PTK2, PTPN1, PTPN11, PTPN13, PTPN23, PTPRF, PTPRG, PTPRK, PTRH1, PTRH2, PUM2, PUM3, PURB, PUS1, PUSL1, PWP2, PYCR1, PYM1, QSOX1, QTRT2, RAB11FIP1, RAB35, RAB3GAP1, RABL3, RAD18, RAD23A, RADX, RAF1, RAI1, RALA, RALGAPB, RANBP9, RAP2C, RAVER1, RBBP5, RBM12, RBM12B, RBM15, RBM15B, RBM19, RBM33, RBM38, RBM7, RBMS1, RBMS2, RBMXL1, RBX1, RCOR1, RDH11, RECK, RECQL4, REPIN1, REXO4, RFTN1, RFX1, RHOG, RING1, RINT1, RIOK1, RIOX2, RLF, RMI1, RMI2, RMP64, RNASE7, RNF10, RNF138, RNF169, RNF213, RNF41, RNPC3, RO60, ROCK1, ROCK2, RPAP1, RPF1, RPL22L1, RPL34, RPP25L, RPP30, RPP38, RPP40, RPRD1A, RPRD2, RPS19BP1, RPTOR, RRP7A, RRP8, RSBN1, RSPRY1, RTCA, RTF1, RTN4, RUNX3, S100A14, S100A16, S100A6, S100A7, S100A8, SAAL1, SACK1H, SALL1, SALL2, SAMD4B, SAP30BP, SARAF, SARS2, SART3, SASS6, SATB2, SAV1, SBF1, SCAF1, SCAF11, SCAF4, SCAF8, SCEL, SCFD1, SCML2, SCYL1, SDC2, SDC3, SDR16C5, SDR9C7, SEC23B, SEC23IP, SEC24A, SEC24C, SEC63, SEMG2, SENP3, SEPHS1, SERPINB12, SERPINB13, SERPINB2, SERPINB4, SERPINB7, SFN, SFXN4, SGF29, SGPL1, SH3BGRL2, SH3BGRL3, SHKBP1, SIN3A, SIPA1, SIX1, SKI, SKIC2, SKIC3, SLBP, SLC25A12, SLC25A22, SLC27A4, SLC30A9, SLC39A7, SLC5A6, SLIT2, SLK, SLU7, SLURP1, SLX9, SMAD4, SMARCA1, SMARCAD1, SMARCAL1, SMARCC2, SMARCD1, SMC5, SMNDC1, SMTN, SNIP1, SNRPB2, SNTB1, SNTB2, SNX3, SP1, SP3, SPART, SPAST, SPATS2, SPC24, SPCS2, SPICE1, SPINK5, SPOP, SPRR1B, SPRR2A, SPRR2D, SPRR2F, SPRR2G, SPTBN4, SPTLC1, SPTLC2, SPTY2D1, SQOR, SRCAP, SREBF1, SREK1, SRFBP1, SRGAP2, SRP19, SRP54, SRP72, SS18, SSBP3, SSH1, ST7, STARD7, STAT1, STRIP1, STRN, STRN4, STXBP2, STXBP3, SUGP1, SUN1, SUPT3H, SUPT6H, SUPV3L1, SUZ12, SVIP, SYF2, SYNE1, TACC3, TACO1, TAF1C, TAF2, TAF4, TAF5, TAF6, TAF8, TAF9B, TAMM41, TAOK2, TARBP2, TARS2, TASOR, TATDN2, TBC1D10B, TBC1D4, TBC1D5, TBCE, TBK1, TBP, TBX3, TCF12, TCF20, TENT4B, TERF1, TEX264, TFAP2C, TFE3, TFEB, TFIP11, TFPT, TGM1, THNSL1, THUMPD3, TIMCC, TIMELESS, TIMM17B, TIMM29, TIMM8A, TIMMDC1, TINF2, TIPRL, TLK2, TMA7, TMEM11, TMEM120B, TMEM126A, TMEM201, TMEM214, TMEM39B, TMOD1, TMPRSS11D, TMUB1, TMX1, TNRC6A, TNRC6B, TOMM70, TONSL, TOP3B, TOPBP1, TP53BP2, TPP1, TPP2, TPRN, TRAF2, TRAF7, TREX2, TRIM16, TRIM24, TRIM25, TRIM26, TRIM33, TRIM35, TRIM41, TRIM56, TRIM71, TRIOBP, TRIP13, TRIP4, TRIP6, TRMT1, TRMT10A, TRMT11, TRMT6, TRMT61B, TRMU, TRNAU1AP, TRPM2, TRRAP, TRUB2, TSC2, TSEN15, TSFM, TSG101, TSLIG3B, TSPYL1, TSR3, TSSC4, TTC1, TTC13, TTC4, TTI1, TUBB2A, TUBB3, TUBG1, TUT7, TXLNA, TXLNG, TYMP, UBA2, UBE2O, UBE3C, UBN1, UBQLN2, UBXN4, UFC1, UFM1, UGP2, UHRF2, ULBP2, ULBP3, UNC119B, UNCX, UNK, UQCRQ, URB1, URB2, URI1, UROD, USO1, USP14, USP15, USP16, USP19, USP24, USP36, USP47, USP6, USP6NL, UTP11, UTP20, UTP23, UTP25, UTP3, UTP4, UTRN, VAC14, VAMP7, VARS2, VASP, VAV1, VEZF1, VIRMA, VPS16, VPS18, VPS36, VPS51, VRK2, VWA8, WAPL, WASF2, WASL, WBP11, WDHD1, WDR11, WDR26, WDR3, WDR4, WDR41, WDR48, WDR55, WDR70, WDR73, WDR75, WDR83, WDR89, WIZ, WNK1, WRAP73, WTAP, XBP1, XRN1, YAP1, ZBTB1, ZBTB17, ZBTB21, ZBTB48, ZBTB7A, ZC3H18, ZC3H4, ZC3H6, ZC3H7B, ZC3HAV1L, ZCCHC10, ZCCHC4, ZCCHC7, ZCRB1, ZCWPW1, ZEB2, ZFC3H1, ZFHX3, ZFP64, ZFP91, ZHX1, ZIC2, ZIC3, ZIC5, ZKSCAN1, ZKSCAN8, ZMAT2, ZMYM3, ZMYND8, ZNF121, ZNF146, ZNF148, ZNF185, ZNF219, ZNF224, ZNF232, ZNF24, ZNF281, ZNF318, ZNF384, ZNF398, ZNF48, ZNF516, ZNF574, ZNF579, ZNF593, ZNF598, ZNF622, ZNF629, ZNF644, ZNF667, ZNF687, ZNF691, ZNF740, ZNF746, ZNF770, ZNF773, ZNF787, ZNRD2, ZW10, ZYX

Column: Supplemental_Table_S6.xls.xlsx-interacting_kinases_eCDF_2-Unnamed_1; Supplemental_Table_S7.xls.xlsx-interacting_kinases_and_DDX-Unnamed_7
Genes (59): AURKA, BCR, BUB1B, CAMK2B, CASK, CDC42BPB, CDK12, CDK13, CDK4, CDK5, CDK9, CHEK1, CHUK, CIT, CLK2, CLK3, CSNK1D, CSNK1G2, CSNK1G3, DAPK3, DYRK1A, FYN, GSK3A, GSK3B, HASPIN, IKBKB, IRAK1, MAP2K1, MAP2K6, MAP2K7, MARK1, MARK3, MTOR, MYLK, NEK7, NEK9, PAK2, PAK4, PAN3, PDK3, PIK3R4, PKN2, PKN3, PRKAA1, PRKCD, PRKCI, PTK2, RAF1, RIOK1, ROCK1, ROCK2, SCYL1, SLK, TAOK2, TBK1, TLK2, TRIM24, VRK2, WNK1

Column: Supplemental_Table_S7.xls.xlsx-interacting_kinases_and_DDX-Unnamed_2
Genes (31): AKR1C3, DDX1, DDX11, DDX19A, DDX23, DDX24, DDX27, DDX31, DDX39A, DDX3X, DDX4, DDX41, DDX43, DDX46, DDX47, DDX49, DDX5, DDX50, DDX52, DDX54, DDX55, DDX56, DDX59, DDX6, DHX15, DHX16, DHX30, DHX35, DHX38, DHX8, EIF4A1

Column: Supplemental_Table_S8.xls.xlsx-ProtoArray_Hits-Unnamed_4
Genes (780): ABCF1, ABR, ABT1, ACOT8, ADAP1, ADARB1, AEBP2, AGGF1, AGO1, AHDC1, AHI1, AIFM3, AK6, AK7, AKAP14, ALDH4A1, ALKBH1, ALKBH3, ALOX5AP, ANKHD1, ANKRD49, ANKRD50, ANKS4B, ANKZF1, AP2M1, APEX1, APEX2, APOBEC3C, APOC4, APOM, APTX, ARGLU1, ARHGAP12, ARHGAP24, ARL2, ARL4C, ARL6IP4, ARMCX3, ARPC1B, ASPH, ASTE1, ASXL1, ASZ1, ATE1, ATG3, ATP6V1G1, ATP6V1G2, AURKA, AVPI1, B3GAT3, BAIAP2, BARX1, BATF, BATF3, BAZ2B, BCDIN3D, BEND5, BEND6, BMPR2, BOD1L1, BRME1, BTF3, BTK, BTRC, BUD31, BYSL, C16orf78, C17orf67, C19orf33, C19orf53, C1orf116, C1orf174, C1orf87, C8orf34, CAMKV, CARF, CARS1, CBLB, CCDC12, CCDC28A, CCDC43, CCL21, CCL26, CCNE2, CDC14A, CDC20, CDC25A, CDC40, CDC42EP3, CDK1, CDK16, CDK6, CDK7, CDKL3, CENPB, CENPQ, CEP57, CETN3, CFAP20, CFAP299, CHD2, CHEK1, CHGB, CHIC2, CHMP6, CHTOP, CIMAP1D, CIRBP, CITED1, CKAP2, CLEC3B, CMAS, CMSS1, CNBP, CNNM1, CNP, CNPY3, COIL, COL23A1, COPS7A, CPEB4, CPLX1, CPLX2, CPNE2, CREB3L2, CSAG3, CSNK1A1, CSNK1D, CSNK1E, CSNK1G1, CSNK1G2, CSNK1G3, CSNK2A1, CSNK2A2, CSRNP3, CT45A5, CTNND1, CTTN, CUEDC1, CUTC, CWC15, DACT3, DCK, DCLK1, DCX, DDRGK1, DDX21, DDX42, DDX43, DDX47, DDX49, DDX54, DDX6, DENR, DFFB, DHRS2, DHX32, DHX58, DHX8, DIMT1, DKK1, DLGAP2, DMD, DMTN, DNAAF11, DNAJB14, DNAJB9, DNAJC19, DNAJC27, DNAJC28, DNAJC7, DNAJC8, DPT, DRG1, DTD1, DUS3L, DUX3, DYNC1I1, DYRK1A, DYRK3, E2F6, EDF1, EED, EEPD1, EFEMP1, EFHD2, EHHADH, EIF1, EIF1AY, EIF2A, EIF2S1, EIF2S2, EIF5, ELOF1, EME1, EMG1, ENKD1, ENKUR, EOGT, EPB41L2, EPB41L4A, EPDR1, ERCC1, ERICH1, ERMN, ETV5, EXO1, EZR, FAAP24, FAM124A, FAM133B, FAM204A, FAM32A, FAM50A, FANCM, FAU, FCF1, FEN1, FERMT3, FGF10, FGF12, FGF13, FGF16, FGF17, FGF4, FGF6, FGF8, FGFBP2, FHL5, FIP1L1, FKBP3, FLT3, FMNL1, FOSB, FOXM1, FOXN3, FOXP1, FRA10AC1, FSAF1, FSD1, FSD1L, FYN, G3BP1, GABARAP, GABARAPL1, GADD45G, GADD45GIP1, GAK, GAS2L3, GAS7, GCC1, GDNF, GFAP, GIMAP8, GLIPR2, GLYR1, GMCL2, GNAI2, GNL1, GNL2, GNL3, GPATCH11, GPATCH4, GPM6A, GPT2, GRB10, GRB7, GRHL3, GRK2, GRK4, GRK6, GSK3A, GSK3B, GTF2E2, GTF2F1, GTPBP4, GYS1, H1-0, H1-2, H2AC13, H2AC18, H2AC20, H2AC6, H2BC1, H2BC14, H2BC17, H2BC21, H2BC26, H2BC3, H2BC5, H2BC9, H3-3B, HAMP, HBS1L, HDAC7, HDGFL3, HEXIM2, HILPDA, HMG20A, HMGA1, HMGB2, HMGB4, HMGN1, HMGN2, HMGN3, HNRNPC, HNRNPF, HNRNPK, HORMAD2, HPF1, HSF1, IFI30, IFIT5, IFRD2, IFT54, IFTAP, IGF2, IKBIP, IL15, IL1B, IL20, IL21, ING1, ING3, IPPK, IRAK1BP1, ISG20, ITCH, ITM2B, ITM2C, JHY, KAT5, KCTD14, KCTD18, KDM4D, KHDRBS2, KIAA0930, KIF26A, KIF2A, KIF2C, KIF3A, KIF3B, KIFC1, KIFC3, KIT, KPNA1, KPNA2, KPNA3, KPNA6, L3HYPDH, LAMC1, LANCL2, LARP1, LARP1B, LARP4, LARP6, LARP7, LATS1, LCA5, LCE3D, LCK, LDB2, LDB3, LENG1, LIF, LIG3, LIMCH1, LIMK1, LIMS2, LLPH, LMNA, LMOD1, LRRC59, LSMEM1, LUC7L2, LURAP1L, MAB21L2, MACROH2A1, MACROH2A2, MAGEA3, MAGEB1, MAGEB2, MAGEB4, MAGEH1, MAP1LC3A, MAP2K3, MAP3K3, MAPKAPK3, MAPKAPK5, MARCHF10, MARK1, MARK2, MARK3, MARK4, MARS1, MARS2, MATK, MBP, MCM10, MCM7, MCPH1, MCRS1, MDK, MDP1, MEAF6, METAP2, METTL1, METTL13, METTL14, METTL16, MITD1, MKNK1, MLLT3, MLLT6, MOBP, MORN3, MPP3, MPP7, MRGBP, MRPL28, MRPL58, MRPS11, MRPS6, MSL2, MSL3, MSTN, MTDH, MTIF3, MTRES1, MYL1, MYL6, MYL9, NABP2, NAP1L2, NDUFAF7, NEIL1, NEK7, NELFA, NELFE, NFKBIB, NGLY1, NKAPD1, NKRF, NMNAT1, NMT1, NOB1, NOL12, NOL4L, NOL7, NOLC1, NOP16, NOSTRIN, NOVA1, NPHP1, NPM1, NPM2, NSD2, NSRP1, NTMT1, NUP35, NUP50, NUP62CL, NUSAP1, OAS1, OCEL1, OCRL, OR1A2, OSM, OSTF1, OTUD6B, PAIP2, PAK1IP1, PAK4, PAK6, PALS1, PARG, PCDHGC3, PCLO, PDAP1, PDCD4, PDGFB, PDS5A, PDZD4, PES1, PEX19, PHF11, PHF23, PHF7, PHLDA3, PIK3R1, PIM1, PIMREG, PIN4, PLCG2, PLK1, PLPBP, PMP2, PNKP, PNMA8A, POLD3, POLI, POLL, POLR2M, PP2D1, PPAN, PPARG, PPFIBP2, PPIE, PPP1R10, PPP1R14A, PPP1R17, PPP1R8, PPP2R3B, PQBP1, PRAC1, PRDX2, PRKCI, PRKRA, PRPF38A, PRPF4, PRR16, PRR30, PSD3, PSMD4, PSME3IP1, PSPC1, PSRC1, PTBP2, PTHLH, PTP4A3, PTPN6, PTRH2, PTTG2, PUS7L, PYM1, PYROXD1, RAD51AP1, RAI14, RAPGEF3, RASA1, RASA3, RASGRP2, RASGRP4, RBIS, RBM15, RBM17, RBM23, RBM33, RBM41, RBM42, RBM8A, RBMS3, RBPJ, RCAN1, REEP2, REEP3, RFX5, RGS3, RGS8, RIGI, RIOK1, RIT1, RIT2, RITA1, RND3, RNF11, RNF32, RNF41, RNGTT, RNPC3, RPAIN, RPAP3, RPL11, RPL14, RPL22, RPL23A, RPL26, RPL26L1, RPL29, RPL30, RPL31, RPL36, RPL38, RPL39L, RPS10, RPS15A, RPS19, RPS27L, RPS28, RPS6KA3, RPS6KB1, RPS6KB2, RPUSD2, RSL1D1, RSL24D1, RSRC2, RSU1, RUFY4, RWDD2B, RYBP, S100A13, SAP18, SARNP, SCEL, SCYL2, SELENOH, SELENOS, SERF1A, SERP1, SERPINE2, SERPINF1, SERTAD1, SETD3, SF1, SF3B2, SGF29, SH3BP5L, SH3D19, SH3GLB2, SHOC2, SKA3, SLA2, SLC4A1AP, SLC66A3, SMAP1, SMARCA5, SMC1A, SMOX, SMTNL2, SMYD3, SNAI2, SNRNP35, SNRNP40, SNRNP70, SNRPA, SNRPA1, SNRPB2, SNURF, SOST, SPAG16, SPANXN4, SPATA7, SPATS2, SPATS2L, SPDEF, SPIN2B, SPOUT1, SPRR4, SPSB2, SREK1, SRP19, SRPK1, SRPK2, SRPK3, SRSF1, SRSF10, SRSF3, SRSF5, SRSF6, SRSF8, SRSF9, SSU72, STAM, STAU1, STEEP1, STK17B, STK40, STON1, STX17, STXBP1, SUB1, SUDS3, SULT1C4, SUPT16H, SURF2, SVBP, SYCP2L, SYCP3, SYF2, SYT1, SYT3, SYT6, SYTL2, TADA3, TAF1B, TARBP2, TASP1, TBC1D22B, TBC1D26, TBPL1, TCEA1, TCEA2, TCEAL2, TCF19, TCF25, TEC, TEX30, TFAP2B, TFAP2D, TFEB, TFPT, TGIF2, TGIF2LX, THAP1, THAP4, THOP1, TIA1, TIGD1, TMA16, TMEM51, TMOD3, TNFSF10, TPD52L3, TPSB2, TRIM31, TRIM41, TRIM52, TRIP11, TRIR, TRIT1, TRMT10B, TRMT10C, TRMT1L, TRMT2A, TRUB1, TSKU, TSLIG2, TSSC4, TSSK2, TTLL7, TTYH2, TWF1, UBD, UBE2E2, UBE2S, UBXN6, UBXN7, UFD1, UNG, UPF3A, USP2, USP39, USP45, UTP23, UTP25, UTS2, VCX, VCY1B, VPS39, VWA5A, WARS1, WDR45, WDR5, WIPF1, WWC3, WWP2, XAGE1B, YES1, YPEL2, YTHDF1, YTHDF2, ZC2HC1C, ZC3H3, ZC3HC1, ZCCHC10, ZCCHC17, ZCRB1, ZKSCAN8, ZMYM5, ZNF239, ZNF280A, ZNF280B, ZNF346, ZNF622, ZNF691, ZNF706, ZNF808, ZNF839, ZSCAN26, ZSCAN31

Column: Supplemental_Table_S9.xls.xlsx-Screen_DDX3X-Unnamed_1
Genes (187): ABL1, AKT1, AKT2, AKT3, ALK, ARAF, AXL, BLK, BMPR2, BRAF, BRSK1, BRSK2, BTK, CAMK4, CAMKK1, CAMKK2, CHEK1, CHEK2, CLK1, CLK2, CLK3, CLK4, CSF1R, CSK, CSNK1G2, DAPK1, DAPK2, DCLK1, DCLK2, DDR1, DDR2, DMPK, DSTYK, DYRK1B, DYRK2, DYRK3, DYRK4, EEF2K, EGFR, EIF2AK2, EPHA1, EPHA2, EPHA3, EPHA4, EPHA5, EPHA6, EPHA7, EPHA8, EPHB1, EPHB2, EPHB3, EPHB4, FER, FGFR1, FGFR2, FGFR3, FGFR4, FGR, FLT3, FYN, GRK1, GRK2, GRK3, GRK4, GRK5, GRK6, GRK7, HCK, HIPK1, HIPK2, HIPK3, HIPK4, IGF1R, INSR, IRAK1, IRAK4, ITK, JAK1, JAK2, JAK3, LATS1, LATS2, LCK, LIMK1, LIMK2, LRRK2, LYN, MAP2K1, MAP2K2, MAP2K3, MAP2K4, MAP2K6, MAP3K1, MAP3K2, MAP3K3, MAPK10, MAPK8, MAPK9, MAPKAPK2, MAPKAPK3, MARK1, MARK3, MARK4, MELK, MKNK1, MKNK2, MUSK, MYLK3, MYO3B, NEK1, NEK11, NEK2, NEK3, NEK4, NEK5, NEK6, NEK7, NEK9, NLK, NTRK1, NTRK2, NTRK3, PAK1, PAK2, PAK3, PAK4, PAK5, PAK6, PASK, PIM1, PIM2, PIM3, PLK1, PLK2, PLK3, PRKX, PTK2B, PTK6, RAF1, RET, RIPK2, RIPK3, ROCK1, ROCK2, RPS6KA1, RPS6KA2, RPS6KA3, RPS6KA6, SGK1, SGK2, SIK1, SIK2, SIK3, SRMS, SRPK1, SRPK2, STK11, STK16, STK26, STK33, SYK, TAOK1, TAOK2, TBK1, TEC, TESK1, TGFBR2, TLK1, TLK2, TNIK, TNK1, TNK2, TSSK2, TTBK1, TTBK2, TXK, TYK2, ULK1, ULK2, ULK3, VRK1, VRK2, WEE1, WNK1, WNK2, WNK3, ZAP70

Column: Supplemental_Table_S9.xls.xlsx-Screen_DDX3X-Unnamed_4
Genes (345): ABL1, ABL2, ACVR1, ACVR1B, ACVRL1, AKT1, AKT2, AKT3, ALK, ARAF, AURKA, AURKB, AURKC, AXL, BLK, BMPR1A, BMPR1B, BMPR2, BMX, BRAF, BRSK1, BRSK2, BTK, CAMK1, CAMK1D, CAMK1G, CAMK2A, CAMK2B, CAMK2D, CAMK2G, CAMK4, CAMKK1, CAMKK2, CDC42BPA, CDC42BPB, CDC42BPG, CDC7, CDK1, CDK16, CDK2, CDK3, CDK4, CDK5, CDK6, CDK7, CDK9, CHEK1, CHEK2, CHUK, CILK1, CLK1, CLK2, CLK3, CLK4, CSF1R, CSK, CSNK1A1, CSNK1D, CSNK1E, CSNK1G1, CSNK1G2, CSNK1G3, CSNK2A1, CSNK2A2, DAPK1, DAPK2, DAPK3, DCLK1, DCLK2, DDR1, DDR2, DMPK, DSTYK, DYRK1A, DYRK1B, DYRK2, DYRK3, DYRK4, EEF2K, EGFR, EIF2AK1, EIF2AK2, EIF2AK3, EIF2AK4, EPHA1, EPHA2, EPHA3, EPHA4, EPHA5, EPHA6, EPHA7, EPHA8, EPHB1, EPHB2, EPHB3, EPHB4, ERBB2, ERBB4, FER, FES, FGFR1, FGFR2, FGFR3, FGFR4, FGR, FLT1, FLT3, FLT4, FRK, FYN, GRK1, GRK2, GRK3, GRK4, GRK5, GRK6, GRK7, GSK3A, GSK3B, HASPIN, HCK, HIPK1, HIPK2, HIPK3, HIPK4, IGF1R, IKBKB, IKBKE, INSR, INSRR, IRAK1, IRAK4, ITK, JAK1, JAK2, JAK3, KDR, KIT, LATS1, LATS2, LCK, LIMK1, LIMK2, LRRK2, LTK, LYN, MAP2K1, MAP2K2, MAP2K3, MAP2K4, MAP2K6, MAP3K1, MAP3K10, MAP3K11, MAP3K12, MAP3K2, MAP3K20, MAP3K3, MAP3K5, MAP3K7, MAP3K8, MAP3K9, MAP4K1, MAP4K2, MAP4K3, MAP4K4, MAP4K5, MAPK1, MAPK10, MAPK11, MAPK12, MAPK13, MAPK14, MAPK15, MAPK3, MAPK7, MAPK8, MAPK9, MAPKAPK2, MAPKAPK3, MAPKAPK5, MARK1, MARK2, MARK3, MARK4, MATK, MELK, MERTK, MET, MINK1, MKNK1, MKNK2, MST1R, MTOR, MUSK, MYLK, MYLK2, MYLK3, MYO3B, NEK1, NEK11, NEK2, NEK3, NEK4, NEK5, NEK6, NEK7, NEK9, NLK, NTRK1, NTRK2, NTRK3, NUAK1, NUAK2, OXSR1, PAK1, PAK2, PAK3, PAK4, PAK5, PAK6, PASK, PBK, PDGFRA, PDGFRB, PDK1, PDK2, PDK3, PDK4, PDPK1, PHKG1, PHKG2, PIM1, PIM2, PIM3, PKN1, PKN2, PKN3, PLK1, PLK2, PLK3, PLK4, PNCK, PRKAA1, PRKAA2, PRKACA, PRKACB, PRKACG, PRKCA, PRKCB, PRKCD, PRKCE, PRKCG, PRKCH, PRKCI, PRKCQ, PRKCZ, PRKD1, PRKD2, PRKD3, PRKDC, PRKG1, PRKG2, PRKX, PTK2, PTK2B, PTK6, RAF1, RET, RIPK2, RIPK3, ROCK1, ROCK2, ROS1, RPS6KA1, RPS6KA2, RPS6KA3, RPS6KA4, RPS6KA5, RPS6KA6, RPS6KB1, RPS6KB2, SGK1, SGK2, SGK3, SIK1, SIK2, SIK3, SLK, SRC, SRMS, SRPK1, SRPK2, SRPK3, STK10, STK11, STK16, STK17A, STK24, STK25, STK26, STK3, STK32B, STK32C, STK33, STK38, STK38L, STK39, STK4, SYK, TAOK1, TAOK2, TAOK3, TBK1, TEC, TEK, TESK1, TGFBR1, TGFBR2, TLK1, TLK2, TNIK, TNK1, TNK2, TRPM7, TSSK1B, TSSK2, TSSK3, TSSK6, TTBK1, TTBK2, TXK, TYK2, TYRO3, ULK1, ULK2, ULK3, VRK1, VRK2, WEE1, WNK1, WNK2, WNK3, YES1, ZAP70

Column: Supplemental_Table_S9.xls.xlsx-Screen_DDX39A-Unnamed_1; Supplemental_Table_S9.xls.xlsx-Screen_DDX50-Unnamed_1; Supplemental_Table_S9.xls.xlsx-Screen_DDX56-Unnamed_1
Genes (191): ABL1, AKT1, AKT2, AKT3, ALK, ARAF, AXL, BLK, BMPR2, BRAF, BRSK1, BRSK2, BTK, CAMK4, CAMKK1, CAMKK2, CHEK1, CHEK2, CLK1, CLK2, CLK3, CLK4, CSF1R, CSK, CSNK1G2, DAPK1, DAPK2, DCLK1, DCLK2, DDR1, DDR2, DMPK, DSTYK, DYRK1B, DYRK2, DYRK3, DYRK4, EEF2K, EGFR, EIF2AK2, EPHA1, EPHA2, EPHA3, EPHA4, EPHA5, EPHA6, EPHA7, EPHA8, EPHB1, EPHB2, EPHB3, EPHB4, FER, FGFR1, FGFR2, FGFR3, FGFR4, FGR, FLT3, FYN, GRK1, GRK2, GRK3, GRK4, GRK5, GRK6, GRK7, HCK, HIPK1, HIPK2, HIPK3, HIPK4, IGF1R, INSR, IRAK1, IRAK4, ITK, JAK1, JAK2, JAK3, LATS1, LATS2, LCK, LIMK1, LIMK2, LRRK2, LYN, MAP2K1, MAP2K2, MAP2K3, MAP2K4, MAP2K6, MAP2K7, MAP3K1, MAP3K2, MAP3K21, MAP3K3, MAPK10, MAPK8, MAPK9, MAPKAPK2, MAPKAPK3, MARK1, MARK3, MARK4, MELK, MKNK1, MKNK2, MUSK, MYLK3, MYO3B, NEK1, NEK11, NEK2, NEK3, NEK4, NEK5, NEK6, NEK7, NEK9, NIM1K, NLK, NTRK1, NTRK2, NTRK3, PAK1, PAK2, PAK3, PAK4, PAK5, PAK6, PASK, PEAK1, PIM1, PIM2, PIM3, PLK1, PLK2, PLK3, PRKX, PTK2B, PTK6, RAF1, RET, RIPK2, RIPK3, ROCK1, ROCK2, RPS6KA1, RPS6KA2, RPS6KA3, RPS6KA6, SGK1, SGK2, SIK1, SIK2, SIK3, SRMS, SRPK1, SRPK2, STK11, STK16, STK26, STK33, SYK, TAOK1, TAOK2, TBK1, TEC, TESK1, TGFBR2, TLK1, TLK2, TNIK, TNK1, TNK2, TSSK2, TTBK1, TTBK2, TXK, TYK2, ULK1, ULK2, ULK3, VRK1, VRK2, WEE1, WNK1, WNK2, WNK3, ZAP70

Column: Supplemental_Table_S9.xls.xlsx-Screen_DDX39A-Unnamed_4; Supplemental_Table_S9.xls.xlsx-Screen_DDX50-Unnamed_4
Genes (351): ABL1, ABL2, ACVR1, ACVR1B, ACVRL1, AKT1, AKT2, AKT3, ALK, ARAF, AURKA, AURKB, AURKC, AXL, BLK, BMPR1A, BMPR1B, BMPR2, BMX, BRAF, BRSK1, BRSK2, BTK, CAMK1, CAMK1D, CAMK1G, CAMK2A, CAMK2B, CAMK2D, CAMK2G, CAMK4, CAMKK1, CAMKK2, CDC42BPA, CDC42BPB, CDC42BPG, CDC7, CDK1, CDK14, CDK16, CDK18, CDK2, CDK3, CDK4, CDK5, CDK6, CDK7, CDK9, CHEK1, CHEK2, CHUK, CILK1, CLK1, CLK2, CLK3, CLK4, CSF1R, CSK, CSNK1A1, CSNK1D, CSNK1E, CSNK1G1, CSNK1G2, CSNK1G3, CSNK2A1, CSNK2A2, DAPK1, DAPK2, DAPK3, DCLK1, DCLK2, DDR1, DDR2, DMPK, DSTYK, DYRK1A, DYRK1B, DYRK2, DYRK3, DYRK4, EEF2K, EGFR, EIF2AK1, EIF2AK2, EIF2AK3, EIF2AK4, EPHA1, EPHA2, EPHA3, EPHA4, EPHA5, EPHA6, EPHA7, EPHA8, EPHB1, EPHB2, EPHB3, EPHB4, ERBB2, ERBB4, FER, FES, FGFR1, FGFR2, FGFR3, FGFR4, FGR, FLT1, FLT3, FLT4, FRK, FYN, GRK1, GRK2, GRK3, GRK4, GRK5, GRK6, GRK7, GSK3A, GSK3B, HASPIN, HCK, HIPK1, HIPK2, HIPK3, HIPK4, IGF1R, IKBKB, IKBKE, INSR, INSRR, IRAK1, IRAK4, ITK, JAK1, JAK2, JAK3, KDR, KIT, LATS1, LATS2, LCK, LIMK1, LIMK2, LRRK2, LTK, LYN, MAP2K1, MAP2K2, MAP2K3, MAP2K4, MAP2K6, MAP2K7, MAP3K1, MAP3K10, MAP3K11, MAP3K12, MAP3K2, MAP3K20, MAP3K21, MAP3K3, MAP3K5, MAP3K7, MAP3K8, MAP3K9, MAP4K1, MAP4K2, MAP4K3, MAP4K4, MAP4K5, MAPK1, MAPK10, MAPK11, MAPK12, MAPK13, MAPK14, MAPK15, MAPK3, MAPK7, MAPK8, MAPK9, MAPKAPK2, MAPKAPK3, MAPKAPK5, MARK1, MARK2, MARK3, MARK4, MATK, MELK, MERTK, MET, MINK1, MKNK1, MKNK2, MST1R, MTOR, MUSK, MYLK, MYLK2, MYLK3, MYO3B, NEK1, NEK11, NEK2, NEK3, NEK4, NEK5, NEK6, NEK7, NEK9, NIM1K, NLK, NTRK1, NTRK2, NTRK3, NUAK1, NUAK2, OXSR1, PAK1, PAK2, PAK3, PAK4, PAK5, PAK6, PASK, PBK, PDGFRA, PDGFRB, PDK1, PDK2, PDK3, PDK4, PDPK1, PEAK1, PHKG1, PHKG2, PIM1, PIM2, PIM3, PKN1, PKN2, PKN3, PLK1, PLK2, PLK3, PLK4, PNCK, PRKAA1, PRKAA2, PRKACA, PRKACB, PRKACG, PRKCA, PRKCB, PRKCD, PRKCE, PRKCG, PRKCH, PRKCI, PRKCQ, PRKCZ, PRKD1, PRKD2, PRKD3, PRKDC, PRKG1, PRKG2, PRKX, PTK2, PTK2B, PTK6, RAF1, RET, RIPK2, RIPK3, ROCK1, ROCK2, ROS1, RPS6KA1, RPS6KA2, RPS6KA3, RPS6KA4, RPS6KA5, RPS6KA6, RPS6KB1, RPS6KB2, SGK1, SGK2, SGK3, SIK1, SIK2, SIK3, SLK, SRC, SRMS, SRPK1, SRPK2, SRPK3, STK10, STK11, STK16, STK17A, STK24, STK25, STK26, STK3, STK32B, STK32C, STK33, STK38, STK38L, STK39, STK4, SYK, TAOK1, TAOK2, TAOK3, TBK1, TEC, TEK, TESK1, TGFBR1, TGFBR2, TLK1, TLK2, TNIK, TNK1, TNK2, TRPM7, TSSK1B, TSSK2, TSSK3, TSSK6, TTBK1, TTBK2, TXK, TYK2, TYRO3, ULK1, ULK2, ULK3, VRK1, VRK2, WEE1, WNK1, WNK2, WNK3, YES1, ZAP70

Column: Supplemental_Table_S9.xls.xlsx-Screen_DDX56-Unnamed_4
Genes (352): ABL1, ABL2, ACVR1, ACVR1B, ACVRL1, AKT1, AKT2, AKT3, ALK, ARAF, AURKA, AURKB, AURKC, AXL, BLK, BMPR1A, BMPR1B, BMPR2, BMX, BRAF, BRSK1, BRSK2, BTK, CAMK1, CAMK1D, CAMK1G, CAMK2A, CAMK2B, CAMK2D, CAMK2G, CAMK4, CAMKK1, CAMKK2, CDC42BPA, CDC42BPB, CDC42BPG, CDC7, CDK1, CDK14, CDK16, CDK18, CDK2, CDK3, CDK4, CDK5, CDK6, CDK7, CDK9, CHEK1, CHEK2, CHUK, CILK1, CIT, CLK1, CLK2, CLK3, CLK4, CSF1R, CSK, CSNK1A1, CSNK1D, CSNK1E, CSNK1G1, CSNK1G2, CSNK1G3, CSNK2A1, CSNK2A2, DAPK1, DAPK2, DAPK3, DCLK1, DCLK2, DDR1, DDR2, DMPK, DSTYK, DYRK1A, DYRK1B, DYRK2, DYRK3, DYRK4, EEF2K, EGFR, EIF2AK1, EIF2AK2, EIF2AK3, EIF2AK4, EPHA1, EPHA2, EPHA3, EPHA4, EPHA5, EPHA6, EPHA7, EPHA8, EPHB1, EPHB2, EPHB3, EPHB4, ERBB2, ERBB4, FER, FES, FGFR1, FGFR2, FGFR3, FGFR4, FGR, FLT1, FLT3, FLT4, FRK, FYN, GRK1, GRK2, GRK3, GRK4, GRK5, GRK6, GRK7, GSK3A, GSK3B, HASPIN, HCK, HIPK1, HIPK2, HIPK3, HIPK4, IGF1R, IKBKB, IKBKE, INSR, INSRR, IRAK1, IRAK4, ITK, JAK1, JAK2, JAK3, KDR, KIT, LATS1, LATS2, LCK, LIMK1, LIMK2, LRRK2, LTK, LYN, MAP2K1, MAP2K2, MAP2K3, MAP2K4, MAP2K6, MAP2K7, MAP3K1, MAP3K10, MAP3K11, MAP3K12, MAP3K2, MAP3K20, MAP3K21, MAP3K3, MAP3K5, MAP3K7, MAP3K8, MAP3K9, MAP4K1, MAP4K2, MAP4K3, MAP4K4, MAP4K5, MAPK1, MAPK10, MAPK11, MAPK12, MAPK13, MAPK14, MAPK15, MAPK3, MAPK7, MAPK8, MAPK9, MAPKAPK2, MAPKAPK3, MAPKAPK5, MARK1, MARK2, MARK3, MARK4, MATK, MELK, MERTK, MET, MINK1, MKNK1, MKNK2, MST1R, MTOR, MUSK, MYLK, MYLK2, MYLK3, MYO3B, NEK1, NEK11, NEK2, NEK3, NEK4, NEK5, NEK6, NEK7, NEK9, NIM1K, NLK, NTRK1, NTRK2, NTRK3, NUAK1, NUAK2, OXSR1, PAK1, PAK2, PAK3, PAK4, PAK5, PAK6, PASK, PBK, PDGFRA, PDGFRB, PDK1, PDK2, PDK3, PDK4, PDPK1, PEAK1, PHKG1, PHKG2, PIM1, PIM2, PIM3, PKN1, PKN2, PKN3, PLK1, PLK2, PLK3, PLK4, PNCK, PRKAA1, PRKAA2, PRKACA, PRKACB, PRKACG, PRKCA, PRKCB, PRKCD, PRKCE, PRKCG, PRKCH, PRKCI, PRKCQ, PRKCZ, PRKD1, PRKD2, PRKD3, PRKDC, PRKG1, PRKG2, PRKX, PTK2, PTK2B, PTK6, RAF1, RET, RIPK2, RIPK3, ROCK1, ROCK2, ROS1, RPS6KA1, RPS6KA2, RPS6KA3, RPS6KA4, RPS6KA5, RPS6KA6, RPS6KB1, RPS6KB2, SGK1, SGK2, SGK3, SIK1, SIK2, SIK3, SLK, SRC, SRMS, SRPK1, SRPK2, SRPK3, STK10, STK11, STK16, STK17A, STK24, STK25, STK26, STK3, STK32B, STK32C, STK33, STK38, STK38L, STK39, STK4, SYK, TAOK1, TAOK2, TAOK3, TBK1, TEC, TEK, TESK1, TGFBR1, TGFBR2, TLK1, TLK2, TNIK, TNK1, TNK2, TRPM7, TSSK1B, TSSK2, TSSK3, TSSK6, TTBK1, TTBK2, TXK, TYK2, TYRO3, ULK1, ULK2, ULK3, VRK1, VRK2, WEE1, WNK1, WNK2, WNK3, YES1, ZAP70

Column: Supplemental_Table_S9.xls.xlsx-Kinome_Screen_Hits-Unnamed_1
Genes (44): BRSK1, CAMK2B, CAMKK2, CDK1, CDK2, CSNK1A1, CSNK1D, CSNK1E, CSNK1G2, CSNK1G3, CSNK2A1, CSNK2A2, DAPK1, DYRK2, DYRK4, EEF2K, FLT3, IKBKE, MAP2K1, MARK1, MARK2, MARK3, MATK, MET, MYLK2, NEK5, NEK6, PAK6, PDK1, PKN2, PLK2, PRKCI, PRKD2, PRKG1, PRKG2, RPS6KA6, SIK2, SRPK1, STK38, TESK1, TNIK, TSSK1B, ULK1, ULK2
